Source: Rummagene, which extracts columns of genes from supplementary tables. Genes are given as human symbols even where the study used another organism, and not in the table's order.

Genes (5): HDAC1, KDM1A, KDM5C, SPI1, ZMYND8
Column: 41467_2021_26864_MOESM6_ESM.xlsx-Figure_7a-Unnamed_2; 41467_2021_26864_MOESM6_ESM.xlsx-Figure_7b-Unnamed_2

Paper: PMC8586003
